Source: Rummagene, which extracts columns of genes from supplementary tables. Genes are given as human symbols even where the study used another organism, and not in the table's order.

Genes (7): AASS ANK2 CD209 F3 NQO1 PTEN VEGFA
Column: Table_1.docx-3-Differentially_expressed_targets
Caption: by Shanghai Biotechnology Cooperation and the process were detailed in the attachment file (see **Supplementary Method**)  Click here for additional data file

Paper: PMC6881462
